Gene lists read by software from the paper's tables and supplementary files (Rummagene). Names were converted to human gene symbols, whatever the organism studied; row order is not kept.

Genes (5): C4A, C6, C5, C3, C7
Column: v1.xml-Table_3-Mean_standard_deviation_of_bias_over_all_trials; v1.xml-Table_4-Mean_standard_deviation_of_precision_over_all_trials; v1.xml-Table_5-Mean_standard_deviation_of_root-mean-squared_error_over_all_trials; v1.xml-Table_6-Maximum_error

Paper: PMC3566331
